Paper: PMC4278777
Source: Rummagene, which extracts columns of genes from supplementary tables. Genes are given as human symbols even where the study used another organism, and not in the table's order.

Column: ott-8-073.nxml--Official_gene_name
Caption: The alternative splicing junctions of the four paired CSCC and ATN tissuesANP32BWDR77UBQLN4APOA1BPF11rGNB1OPN3c10orf76LRRC27microRNA 1827Kdelc1MYCBP2RBM26TNFAIP2ARHGAP11Bcalml4CHD2MMP2NACC1lig1CBFA2T2Gnassycp2Derl3KLHDC7BCEP170P1CLDN24TarsMCM3Eif2ak1TONSLTCEB1PLGRKTSLC35D2
Genes (22): ANP32B, ARHGAP11B, CBFA2T2, CHD2, CLDN24, ELOC, GNB1, KLHDC7B, LRRC27, MCM3, MMP2, MYCBP2, NACC1, NAXE, OPN3, PLGRKT, RBM26, SLC35D2, TNFAIP2, TONSL, UBQLN4, WDR77
